Paper: PMC12588913
Gene lists read by software from the paper's tables and supplementary files (Rummagene). Names were converted to human gene symbols, whatever the organism studied; row order is not kept.

Column: Table1.docx-0-GAPDH
Genes (9): CHERP, FAP, INTS1, LRP5, MMP9, PRMT5, PSTPIP2, RBM8A, SYNE2
